Gene lists read by software from the paper's tables and supplementary files (Rummagene). Names were converted to human gene symbols, whatever the organism studied; row order is not kept.

Genes (1445): DACH1, CGAS, CCNA1, S100A6, GAA, PRAM1, BRI3, SLC25A36, CCDC126, FRMD4B, TP53I11, MICU1, VSIG1, MGST2, DUSP2, ZNF529, ADGRG3, CCL28, C1orf162, NR1D2, NMT2, BEST1, PCMT1, XRCC4, GGH, PRKCD, CD2, FAHD2A, MKNK1, MYLK, ORM1, SLFN14, ATP23, SULT1B1, PRDX5, EXT1, NECTIN2, TPST1, LPCAT2, TSEN54, TESPA1, CEP85L, EOMES, SELENOM, CLTCL1, PITPNC1, HAL, MGAT4A, CD244, IRF2, CTBS, CPNE2, DRC8, DMTN, XPO6, QNG1, ZNF507, C3AR1, MYBL1, GYS1, CD3E, ACSM3, CDK5, CDC42EP3, CA4, EXOG, SIGLEC10, MTX1, FMNL2, GATA1, TNIK, MAP1A, HCK, CCNT1, RGL1, GATA3, TGIF2, TMEM165, FLT1, PLPPR2, TNFAIP6, IKZF3, CXCL1, KLRC2, GPR160, OR52K2, CPPED1, LSMEM1, RNF10, TLR6, GZMA, CREG1, SEPTIN1, RNF146, MSRA, RXRA, JAK2, HLX, PLOD1, HNRNPLL, JOSD1, CEP19, DZIP3, LIMK2, GMPR, PPP1R10, TBXA2R, GNG5, GYPB, MLKL, CARD6, TP53I3, RNASE2, ST3GAL5, RBPJ, HRH2, DYNLT5, ANKH, S100A4, GPR183, CCDC141, BSG, HBM, MGLL, XCL2, NLRP12, AHSP, BAMBI, FCHO2, LRG1, CENPU, PDE4D, PRKCQ, CNTNAP3, DENND5A, CSTB, DOCK5, HPR, ST6GALNAC6, SIRPB1, PKIA, AVPI1, PRF1, TC2N, ANKRD22, DTHD1, AP3M2, SKAP2, RETN, H2BC12, FRAT2, LEPROTL1, CRY1, SPRY2, BCAT1, PRKACA, GPR141, RNASE6, PIK3AP1, SIGLEC7, SEMA4A, CXCR2, CDKN3, RHOT1, GLT1D1, BSCL2, WDFY3, SLC25A24, ZNF519, RAB4B, MAP3K5, ITGAX, ZNF683, RP2, SSBP3, MTHFS, KLRB1, THRB, TUBA1A, TLR3, TAF9B, ITPRID2, CFAP68, ST6GALNAC3, FCER2, ANO10, MTUS1, PXK, SORT1, GABRR2, MERTK, MCTP1, SUCLG2, ITGA4, RNASEL, TUBA4A, PRR11, CDC42SE2, CASP5, MRFAP1L1, APOL3, S100A9, DCAF4, NAIP, NR4A2, NEK6, LAMTOR5, ERLIN1, PLP2, ARL4A, PPP4R1, AURKA, SPTLC2, GLRX, S100A11, SMAD1, EHD3, JDP2, YWHAH, MLLT3, S1PR1, MTF1, TFDP2, ZBTB10, KCNE1, HBD, SLC40A1, MS4A2, ALAS2, NRCAM, GPANK1, SAP30, IL5RA, CDC25C, XCL1, ICA1, C7orf25, MYD88, BCOR, TFPI, MOSPD2, CLEC6A, CFL2, MBNL2, HPD, AIG1, TREML1, NAPRT, VSTM1, RNASE1, ZDHHC19, IL1RN, CPQ, ZBTB21, KDM3A, PGA5, DBF4, ZNF571, TRIB1, ITPKB, CRISPLD2, CD5, PLA2G4A, SELP, WSB1, ADAM28, SLC25A38, CPD, SLC1A5, THEM4, KLHL3, LRRN1, S100P, DDX60L, NDUFB3, ENPP3, TNIP1, CHMP2A, DDIAS, BCL11B, CSGALNACT2, DAAM2, HPGD, SHKBP1, ATP11B, GPA33, G2E3, ILK, ANXA1, IFIT1B, CTSD, PRRG4, CENPK, MYO10, ALDOA, MILR1, FCGR2A, DNAJB1, ALCAM, FGD4, EHD2, P2RX1, NUCB1, KL, CLTC, IDH1, GNB2, KREMEN1, ARHGAP6, RASSF2, PLEKHO2, C19orf38, CDADC1, DBN1, SDCBP, RORA, BNC2, PLPP3, S100A8, NR3C2, PASK, ZNF331, CISD1, AMIGO1, SPPL2A, MSRB1, RASGRP1, TXN, TASL, MAK, IFITM3, CLEC1B, OGDH, GPR18, MTA3, CEACAM6, PTAFR, CR1, RAB3IL1, TENT4A, LIPN, OSBPL11, FFAR2, ZNF136, PLOD2, CD7, TIGIT, DENND3, KIR3DS1, DDAH2, FBXO21, IL18, PTTG1IP, MTERF4, PTEN, GCNT4, SLC26A8, PIK3CB, EPB41L4A, KLRC3, ATM, E2F3, FAXDC2, SH3GLB1, HBB, GSTO1, CD3D, SIPA1L2, TLN1, CD200R1, ITM2A, RCVRN, MYEF2, KLRF1, ABTB3, SRGAP1, KCTD21, CEP78, SDF2, ESAM, ABCD2, ZFYVE28, VNN1, B3GNT7, CYSTM1, SH3PXD2B, RTN4, ETV3, STIL, CAMKK1, LRPAP1, PRTN3, PDE9A, SBNO2, YIF1B, TMEM45B, MRC1, TLR5, MBOAT1, SNX11, TDRD9, HOXB2, RNF24, GP6, CYP4F3, CNOT6L, UAP1, KLRD1, GIMAP7, KLF7, TADA3, ADGRA3, LAT2, SLFN5, CDKL5, NCF2, ZYX, DOK6, SMOX, LDLRAD3, SIRPD, PEAK3, MAN1C1, INSR, ITGA2B, NSUN7, IGF2BP3, KLRC1, ZDBF2, KLHDC2, TMEM60, LGALS12, ARG2, GALNT14, ALDH3B1, ADAM9, FAS, SERPINB1, WDR49, GNAL, RRAS, TMEM120A, TYROBP, MYO3B, LIG4, ACP2, F5, ADGRE2, LTB4R, HMGB3, PDIK1L, DNTTIP1, GLIPR2, PPARG, AGTRAP, GCLM, GNS, PLIN3, CMTM2, ARPC5, TIAM1, TIMP4, NOP10, IL1R1, PCOLCE2, IKZF2, PSD3, NCR3, C14orf119, RGS1, ZDHHC18, CEACAM1, WIPI1, KCNA3, CD28, IMPA2, MAN2A2, SHOC1, ST3GAL4, TRAF3IP3, CXCR3, TLE1, EEIG1, UNC13D, ALDH1A1, ASGR2, UPP1, PSIP1, TTC39B, CBLB, GRAMD1A, FBXO9, RAB11FIP1, MS4A3, TARP, GNLY, PIGL, ITGB7, KIF22, EGF, STX3, EPHA4, MXD1, CXorf65, STXBP2, PRKCH, RAB10, LAMTOR1, STEAP4, GPR27, ERO1B, CFLAR, ZBTB25, SBF2, CYBA, IPMK, BCL2L1, CIDEB, CSF3R, ZBTB7B, FRAT1, CHI3L1, TRABD2A, HGF, PLBD1, R3HDM4, IRAK3, LPXN, KPNA5, PRDX3, UBE2H, UBASH3A, KCNJ15, STON2, SDC4, MFSD8, SGPP1, ARG1, CLIC1, CSF2RB, ZBTB34, USB1, NBEA, SUN2, MYL4, CLEC5A, TALDO1, SPATA6, MMP8, ACSL4, PADI4, JADE2, DOCK10, AGPAT2, CCL5, NECAB1, CHI3L2, RARA, FLVCR2, RALBP1, SLC20A2, NBEAL2, RNASE3, MGAM, PTPN12, GSN, SLC39A8, CHMP5, XPO4, ATP6V0B, CPA3, SIAE, CLEC4E, PRR5L, PLXDC1, TM6SF1, FFAR3, HP, CTSA, AP3B2, KLF6, TTC39C, DDX47, HIVEP2, CAMK4, RALB, TMEM154, RFTN1, CDKN2D, CSTA, GSK3A, ARHGEF3, VCL, GCNT1, RHD, NR4A1, NINJ2, TENT4B, ADORA3, PEX3, RAB3D, TGFBR3, TMEM161B, SRPK1, MNDA, SMPDL3A, FLT3, GP5, CAPN3, MMRN1, PHTF1, PCNX2, GYPA, ACP3, TIMP3, NOG, CLEC2D, TCF7, ENTPD7, KLF12, PDE7B, IL32, CLC, PGAP6, JPT1, ACVR1B, PDK1, PLTP, SAMD3, PRR13, YES1, CCR3, GM2A, YIPF1, IL13RA1, BASP1, ASAP1, PATZ1, PGLYRP1, HSD17B4, TRMT1L, EHD1, SNX3, BACH2, SIGLEC12, JAK3, SPOCD1, MAPK3, CD247, RAB31, LRRK2, LILRA3, EPHX2, APBB1IP, CD8B, PROK2, MAML2, SYNE2, KCNJ2, SUPV3L1, CD163, GPR15, PLXNC1, TCAIM, LBH, SOCS3, PDGFC, FCER1G, LANCL1, ATP6AP1, ZNF708, GLUL, KLHL2, SLC11A1, KCNE3, TCN2, KRT23, DCAF12, SETBP1, GZMK, SLFN12L, P2RY8, XK, MCOLN2, CWF19L2, CD82, LRRFIP2, SLAMF8, VSIG4, ENTPD1, TLR1, ST3GAL6, TECPR2, ENPP5, FHIP1B, PYHIN1, IL1RAP, PKM, MS4A4A, PLEKHF2, TMEM91, CMTM4, LAMP2, TIFA, ZNF326, PDLIM1, CYBC1, ZBTB16, GRN, RBM48, MYO7B, HSF2, DNAAF11, IRAK2, LILRA5, FPR1, MPIG6B, MAP2K6, ECE1, CSF2RA, IRS2, PTPN4, FURIN, RASA3, FBL, PPM1M, SIK1, FCER1A, GRB10, CMTM5, RRAGD, IGFBP7, TP53INP1, FES, PNKD, PGS1, B3GLCT, TMOD1, FAM169A, MBOAT2, LGALSL, FOXO3, NHSL2, ANK1, GZMB, FILIP1L, NFATC2, CD40LG, SMAP2, KIF20A, ELP2, ARL5B, GSTT1, C5AR1, ADIPOR1, SLC22A4, CDC25B, ATP6V0C, FOS, FYN, UNC93B1, MTMR3, LHFPL6, PAPSS1, NADK, DDHD1, ZNF516, NETO1, ARHGAP18, ANXA3, BCL6, FNBP1L, ENC1, TNFRSF1A, BHLHE40, ZNF275, CRISP3, APH1B, DSC1, MOAP1, PHF21A, SPRED2, FAR2, MSRB2, SERINC2, ABCA1, SYTL2, CD38, UGCG, TCN1, IL17RA, SORL1, PDE3A, SLC25A37, ARL8A, LILRA2, OAZ1, AQP9, GPR84, LRP10, ASPH, LTBP3, SLC22A15, H1-0, SUCNR1, DHCR7, E2F2, TLR4, SLC38A1, FAM20A, HOMEZ, GOLGA8A, NAA38, ALPK1, TKT, RTN3, BST1, DHRS9, LRRC4, LGALS1, GPR174, ASAH2B, DSC2, H2AC6, CKAP4, KCNQ5, ANKRD18A, ZNF438, E2F1, JMY, CREM, MCEMP1, P2RY13, BMX, GRINA, ADNP2, FAM20C, SESN3, KIF1B, LRRN3, MBD6, AQP10, OCIAD2, SAMD14, VSIR, PCYT1A, FCRL3, ZFYVE16, CYSLTR2, ARPC1B, BCL7A, SPTLC3, ADGRE1, LAMC1, ATP6V0D1, SLC4A7, NAMPT, ALOX5, S1PR2, AKR1C3, TBC1D8, OSCAR, REPS2, CNGA4, THEMIS, HLA-DPB1, SATB1, NT5DC2, TRIQK, GRAPL, CTNNA1, CD27, ARHGEF11, GAPT, TSPYL2, OLFM4, ULK1, NEXN, LTF, AGO4, GNAQ, ITGAM, ADGRG5, ARL11, FAM151B, IFNGR1, CDA, LAIR1, DLG3, ADAMTS2, CEACAM8, MARCO, PIM1, FBXL5, PNPLA1, C1QC, SLC6A9, CD151, STRADB, CYP1B1, SLC25A26, BCKDHB, CDKL1, PCNX1, RPTOR, TBXAS1, PRSS23, PLAAT4, TLR8, EDEM2, GRB2, FLOT2, ATP9A, CHST15, NR4A3, RGS18, CDC42BPA, LMNB1, ZNF14, TLE5, TTLL7, FAM117B, RAB32, SEMA3A, SLC6A8, DOCK4, MCU, ASAH2, PTGER2, SLC28A3, NOL4L, WFDC1, SERINC5, SLC31A2, LHFPL2, SFXN5, HRH4, ITPKC, PLEKHA1, KBTBD7, NUP210, SLC12A9, DPP4, KEL, ERMAP, LTBP1, FERMT3, TMEM204, CTSB, TRPM6, CACNA1E, G6PD, PSMB5, ADAM22, ARID3A, ABLIM1, PDCD10, LRRC25, HSDL2, NDUFAF1, RBL2, PDE4B, TIMP1, TSPO, SPOCK2, PPM1N, NQO2, CXCR1, FAM53C, CST7, KIR2DL3, GPX1, CEP70, CLEC4D, SLC16A10, SERPINA1, ZNF383, POFUT3, GK, MINDY1, ATP6V0A1, ATP6V1E1, P2RY10, GPSM2, TBC1D4, MPP1, CORO1C, ADGRG1, GP1BA, TREML2, SLC25A40, SLC30A1, ZNF141, CYYR1, MICAL1, MAP3K7CL, CMIP, FASLG, FOXO1, TMCC2, RHOB, BATF, KLF5, SIRAL1, PPP2R2B, CD177, GABARAPL2, RAB5IF, LRFN1, SLC16A5, IL18RAP, MAML3, APAF1, PI4K2A, NPL, ELANE, STAT4, FAM111B, CEBPB, GAS7, AKIRIN2, PLEK, ATP6V1A, YBX3, GBA1, COQ10A, FCAR, SLC2A3, RASGRP4, BCORL1, SPI1, TRAPPC5, MAPK14, STOM, AZI2, ARHGAP24, QTMAN, NME8, APOBR, EVL, GSR, TIPE2, YME1L1, PGM1, PTPN6, OLAH, NOP58, ATP8B4, MPO, NOL9, ENOSF1, IFITM2, PLD1, GCA, EPB42, CD63, SLC1A3, KLF3, PHOSPHO1, B3GNT8, CHST12, IVNS1ABP, SQOR, RMI1, SIRPA, NABP1, TCIRG1, ABTB1, LDHA, STX10, MCUB, RHOF, ZNF106, ARHGEF12, ZAP70, PRKACB, CD86, FPR2, LYVE1, PCED1B, HMGB2, STK3, KIR2DS2, RNMT, SIRPB2, FBXL13, NEU1, KIR3DL2, EXOC6, DHRS3, GPRASP1, IL2RB, HHEX, MEGF9, NCF1, RBM34, UBE2D1, RALGAPA2, IL18R1, AIM2, HK2, S1PR5, RAB30, SIGLEC9, NR6A1, SULF2, MMP25, ANLN, ZNF791, TMT1B, DPY19L3, CNIH4, MCTP2, DNAJC13, FCRL6, ORM2, ATP6V1B2, CEACAM3, RFX2, NCF4, CTSW, SIGIRR, ETS2, CPEB4, MAPRE3, SIRPG, HTATIP2, CAPN1, MAOA, LMO2, ALOX15B, DYSF, LEF1, DRAM1, ROGDI, GBE1, WHAMM, USP32, RBM11, SGMS2, STAT3, ALOX5AP, SCAI, ANKRD34B, BLOC1S1, ANPEP, FADS2, ALOX12, MMP14, SLA2, STK39, RHOH, FAM177B, SCML1, RNF144B, MPL, PGM2, UBL5, CCNJL, SLC2A14, PDE3B, SOX6, CORO2A, PADI2, SVIL, SH2D1A, LY96, MGST1, ELMO2, IL6R, SAMSN1, SNCA, SKAP1, C1RL, CD3G, AK5, GLA, TTC7B, PKHD1L1, CLHC1, GASK1B, ICOS, B4GALT5, LY9, SESN1, ATP6V1C1, GGA2, AGFG1, CD58, CAB39, PCTP, C5AR2, TESC, CD96, BCL9L, MTARC1, LTBR, NCAM1, TAMALIN, RAB27A, FIG4, ST6GALNAC2, PRCP, YIPF3, ALAS1, PKP4, IMPDH1, C5, TMLHE, PGD, ACER3, BCL2A1, FLOT1, ZFP30, WLS, ZBTB4, TCEAL9, CA1, AQP3, CARD16, GPD2, PCSK5, AFG2A, IL1R2, ATP11A, PFKFB2, MSI2, IL21R, PSTPIP2, SKIL, ZNF101, SLCO4A1, MYL6, HK1, HLA-DMA, AGPAT1, CSF1, ANKS1A, NIBAN1, PFKFB4, RFLNB, SYK, KIR2DS4, CAMKK2, SNX27, MYCT1, MAPKAPK3, DEFA4, B3GNT5, FGFBP2, SYNE1, ABHD5, COLGALT1, TBX21, SCPEP1, NLRC4, RBM47, CD6, CCR7, RUNX3, NRBF2, GRPEL2, PLB1, APMAP, LAX1, VNN2, TSPAN2, OSBP2, FLT3LG, MTERF2, RHOG, ACOX1, SLC4A1, RNF125, TMEM45A, KIR2DS1, VIM, CR1L, SRF, NPTN, HAPLN3, IL10RB, FUT7, ADM, ARRDC2, DENND2C, MARCHF2, PYCARD, NCKAP1, TBC1D14, GAB1, ITK, GYG1, WEE1, CD8A, URI1, BCKDK, ROPN1L, LDHB, GPI, DHX34, TRAT1, HIVEP1, CYB5R3, TLCD4, NT5DC3, SNX10, MLX, DNASE1L1, WBP2, TGIF1, MMP9, BLVRB, TOMM7, TANGO2, PPP1R3D, ACOT13, CD24, FKBP9, ARL4C, TPRG1, EFHD2, GYPE, CAP1, CALML4, PYGL, SH2D1B, SFI1, SLC51A, DOK3, SLITRK4, METTL9, PTGS1, LTB, SMAD7, MSRB3, CPM, KIR2DL1, RGS14, FKBP5, LCN2, DCTN2, CYB5R1, ECHDC3, IFNGR2, UTP20, ORMDL2, RAB13, PGAM1, CARD11, VASP, TMED8, MORC4, EMILIN2, MBOAT7, CD83, ALPL, USP36, SLC9D1, YOD1, DUSP1, KLHL8, TEX2, MACIR, LCK, HLA-DPA1, LIN7A, TOX, NFIL3, PIK3R1, KIF21A, CAMK2N1, MANSC1, HEMGN, HDC, GALNT2, FRMPD3, NFE2, SOS2, SLC25A53, PCMTD2, PPIE, HK3, KIF13A, ZNF506, SDHAF3, FKBP15, S100A12, SLCO4C1, KIR3DL3, CCDC125, RPS6KA1, KCNMA1, CEBPD, C1orf21, KANSL2, TBC1D2, KDM2B, MAPK8, DYRK2, CLEC12B, P2RY1, UEVLD, CCND2, TDRD7, ACSS2, QPCT, TBK1, OLFML2B, RCAN3, FGR, NFAM1, LYRM1, PPP1R3B, CAPG, TET1, SLC1A4, AXIN2, GZMH, ABCA13, SLC36A1, C1QB, ABCB1, AP5B1, ACSL1, EXOSC4, PPP1R16B, ARHGAP29, MAL, NLRC3, CLCF1, DHFR, TLR2, IGSF6, FKBP8, SIAH2, RGL4, SLPI, MPHOSPH9, PIP4P2, AZU1, DIPK1A, UBXN2B, RIOK3, ADAMTS3
Column: 12920_2020_698_MOESM4_ESM.xlsx-Sheet1-GeneSymbol
Caption: A total of 1**4**  Additional file 4. 1460 differentially expressed mRNAs (1018 upregulated; 442 downregulated) identified using the Affymetrix Human oelncRNA Array between pediatric sepsis group and control group

Paper: PMC7063742
